Paper: PMC7498599 (part 1 of 24)
Source: Rummagene, which extracts columns of genes from supplementary tables. Genes are given as human symbols even where the study used another organism, and not in the table's order.

Column: 41467_2020_18508_MOESM11_ESM.xlsx-GV_CTCF-Unnamed_1
Caption: they translocate into the nucleus at the early 1-cell stage in mice39 and the 4-to-**8**  Supplementary Data 8
Genes (1463): ABCA2, ABCA7, ABCB7, ABCB8, ABCC1, ABCC5, ABCF1, ABHD14B, ABHD16A, ABL1, ABLIM3, ABO, ABR, ACBD4, ACBD5, ACBD6, ACOT12, ACOT8, ACOX2, ACOX3, ACP2, ACSF2, ACSS1, ACSS2, ACSS3, ACVR1B, ACVR1C, ADAD2, ADAMTS17, ADAMTS20, ADAMTSL3, ADCY8, ADGRB2, ADRA1B, ADRA2A, ADSS1, ADSS2, AFG3L2, AFMID, AGAP1, AGAP2, AGFG1, AGO1, AGRN, AHSA1, AIDA, AIMP2, AIRE, AK3, AKAP11, AKAP12, AKAP13, AKIRIN1, AKTIP, ALAD, ALG5, ALOX12B, ALPL, AMDHD1, AMMECR1, ANKRD13B, ANKRD31, ANKRD37, ANKRD50, ANKRD52, ANO5, ANTXR1, AP2M1, AP4B1, AP4M1, AP5B1, AP5Z1, APBB2, APC2, APIP, APLP2, APOB, APOO, AQP11, ARAP1, ARF6, ARHGAP21, ARHGAP29, ARHGEF16, ARHGEF25, ARHGEF3, ARHGEF40, ARHGEF9, ARID1B, ARL2, ARL8A, ARMC5, ARMC7, ARMCX3, ARMH4, ARRDC1, ARSD, ASAP2, ASB3, ASCL1, ASF1B, ATG13, ATOSB, ATP1A1, ATP5F1D, ATP6V1G2, ATP8B3, ATXN7L3, AURKAIP1, B3GALT4, B3GAT2, B3GLCT, B3GNT2, B4GALNT1, B4GALNT4, B4GALT1, B4GALT2, B4GALT7, BAHD1, BAK1, BAMBI, BANP, BASP1, BATF, BAZ1A, BCAR1, BCAS1, BCAS2, BCAT2, BCL2L1, BCL2L11, BCL6, BCL6B, BCL7A, BCL7C, BCL9L, BEND7, BEST1, BET1L, BHLHE22, BHLHE23, BICC1, BICDL2, BIRC6, BMP1, BMPER, BNIP1, BOLA3, BRI3, BROX, BSND, BTBD3, BTRC, BUD23, BZW1, C1QBP, C1QC, C1QL3, C1QL4, C1QTNF1, C2CD5, CA11, CA13, CA2, CABLES2, CACNA1C, CACNB3, CADM1, CALM2, CAMK2D, CAPN1, CAPN2, CAPN5, CARMIL1, CASKIN2, CAST, CASZ1, CATSPERD, CATSPERQ, CAV1, CAV2, CBL, CBLB, CBX4, CBX8, CCDC126, CCDC142, CCDC166, CCDC174, CCDC183, CCDC42, CCDC43, CCDC59, CCDC78, CCDC85A, CCHCR1, CCIN, CCKAR, CCL16, CCNB1, CCNE2, CCSAP, CD164, CD164L2, CD300LG, CD34, CD46, CD63, CD99, CDC37, CDC42, CDC42BPB, CDC42BPG, CDC50A, CDC73, CDCA7L, CDH15, CDH20, CDH6, CDHR4, CDK15, CDKN2AIP, CDNF, CDS1, CEACAM1, CENATAC, CENPN, CENPX, CETN2, CFAP100, CFAP144, CFAP73, CFL1, CHD1L, CHMP4B, CHODL, CHORDC1, CHRNA7, CHST7, CHST9, CIB2, CIB3, CIMAP1B, CIMIP2B, CISH, CKS1B, CLCN6, CLDN4, CLDN6, CLEC19A, CLINT1, CLIP1, CLIP4, CLN8, CLTB, CLYBL, CMC2, CMTM4, CNKSR1, CNOT6L, CNOT7, CNTFR, COA7, COG7, COL15A1, COL1A2, COL4A3, COMMD1, COMTD1, COQ10B, CORO2A, CORO2B, COX14, COX15, CPAMD8, CPEB1, CPEB2, CPNE1, CPSF1, CPXM2, CRHR1, CRHR2, CRYBB2, CRYBG3, CSE1L, CSK, CST3, CSTB, CTBP2, CTCFL, CTDSPL2, CTF1, CTNNBIP1, CWC15, CXCL12, CYBC1, CYFIP2, CYP1B1, CYP20A1, CYP7B1, DAAM2, DACT3, DALRD3, DCAF1, DCAF10, DCAF13, DCTD, DCUN1D1, DDX23, DDX49, DDX51, DDX59, DEAF1, DEF8, DEFB136, DEGS2, DENND5A, DGKA, DGKI, DHRS3, DHRS7B, DHX30, DHX32, DIABLO, DIP2B, DIP2C, DISP3, DKK1, DLL4, DMKN, DMXL2, DNAAF2, DNAH2, DNAJA4, DNAJB14, DNAJB2, DNAJC11, DNAJC14, DNAJC22, DNAJC30, DNASE2, DND1, DNM2, DNM3, DNMT3B, DNPEP, DNPH1, DNTTIP2, DOC2A, DOCK5, DOCK8, DPH1, DPP9, DPY19L1, DPYSL5, DRC11L, DRGX, DSCC1, DSEL, DSP, DTWD1, DUSP28, DVL2, DYRK3, ECHDC2, EDIL3, EDNRA, EEF1A1, EEF1A2, EEPD1, EFHB, EHBP1L1, EIF1B, EIF2AK2, EIF2S2, EIF3G, EIF4E, ELAVL3, ELF4, ELF5, ELL3, ELOVL2, ELOVL5, EMC6, ENOX2, ENTPD6, EP300, EPC1, EPCAM, EPHA1, EPHA10, EPHA5, EPHB6, EPN2, EPRS1, ERC1, ERC2, ERLEC1, ERMP1, ERP44, ERRFI1, ESRP2, ESX1, ESYT2, EXD3, EXOSC8, EYA3, F2R, FAF2, FAM107A, FAM120B, FAM124A, FAM135B, FAM171A2, FAM199X, FAM219B, FAM228B, FAM229A, FAM241B, FAM3C, FAM43A, FANK1, FARP2, FARSA, FAT4, FAXC, FBXL19, FBXL5, FBXO11, FBXO25, FBXO30, FBXO33, FBXO34, FBXO4, FBXO41, FBXO7, FCHO2, FDFT1, FERD3L, FERMT3, FGD5, FGFBP3, FGFR3, FGFR4, FHIP1A, FIBIN, FIG4, FIGLA, FIS1, FITM2, FKBP2, FKBP6, FLNB, FLOT1, FLOT2, FLT3LG, FNDC4, FOSL2, FOXA2, FOXA3, FOXE3, FOXRED1, FOXS1, FRMD5, FRMPD4, FSTL4, FUT4, FXR2, FYB2, FZD5, G3BP1, GAB1, GABARAP, GADD45B, GALNT14, GAMT, GAR1, GATA6, GATD1, GBA2, GBE1, GBX2, GCG, GCNT2, GGNBP2, GGT7, GHR, GIT1, GLRX, GLRX2, GLTP, GLTPD2, GLUD1, GOLGA5, GOSR1, GPATCH1, GPD1L, GPR157, GPR3, GPR45, GRAMD1B, GRAMD1C, GRHL1, GRID2IP, GRIN3A, GRK5, GRN, GRPR, GSAP, GSDMD, GSE1, GSTM1, GTF2E1, GTF2I, GTF2IRD1, GYG2, HAGHL, HARBI1, HCAR1, HDAC11, HDHD5, HEMK2, HERPUD2, HES1, HES2, HES3, HGH1, HHIP, HIC1, HIGD1C, HINT3, HJURP, HMCN1, HMCN2, HMGA1, HMGA2, HMGN4, HNRNPH1, HNRNPLL, HNRNPUL2, HOOK2, HOXC10, HOXC4, HPCA, HPCAL1, HPS3, HS3ST1, HS3ST2, HS3ST3A1, HSD3B7, HSF2BP, HSP90AB1, HSPA1A, HSPA1L, HSPB9, HUNK, HYAL2, HYI, ID1, ID3, IDE, IDH2, IER2, IER3, IFFO2, IFIH1, IFNGR1, IFT38, IFT43, IFT52, IFT74, IGFBP4, IGSF9, IHH, IKBIP, IL13, IL17REL, IL19, ILRUN, IMP4, INA, ING4, INHA, INHBB, INKA1, INPP5E, INSL6, INSRR, INTS1, INVS, IPPK, IRF1, IRF5, ISCU, ITFG2, ITGA9, ITGAV, ITPRID2, IZUMO4, JPH1, JUNB, JUND, KARS1, KASH5, KAT2A, KAT6B, KATNBL1, KBTBD4, KCNAB3, KCNH4, KCNH5, KCNH8, KCNIP1, KCNIP3, KCNJ11, KCNJ3, KCNK12, KCNK15, KCNK9, KCNMB3, KCTD5, KDM1B, KDM6A, KDM7A, KHDRBS1, KHSRP, KIAA1549, KIAA1671, KIF16B, KIF18B, KIF22, KIF26A, KIF2B, KL, KLC3, KLHDC7B, KLHL12, KLHL13, KLHL2, KLHL29, KLHL30, KLHL42, KMT5A, KMT5C, KNL1, KPNA3, KPNA7, KRIT1, KRT80, KRTCAP2, LAD1, LARS2, LAT2, LATS1, LCA5L, LHB, LIG3, LIMS2, LINGO1, LIPA, LIPJ, LMAN1, LMNB1, LONP1, LONRF3, LOXL4, LPCAT1, LPCAT4, LPGAT1, LPIN2, LPIN3, LRIG2, LRP4, LRRC24, LRRC45, LRRC46, LRRC71, LRRC8D, LRRFIP2, LRWD1, LSP1, LTBP1, LTBP2, LTBP4, LY6G6D, LYPD1, LYSMD1, LZTS2, MAB21L1, MAD2L2, MADCAM1, MAEA, MAG, MAGEB4, MAP3K21, MAP4K5, MAP9, MAPK12, MAPKAPK3, MARCHF6, MARCKSL1, MARK3, MARVELD1, MAT2B, MATCAP1, MAZ, MC5R, MCEE, MCFD2, MCM7, MCPH1, MCUR1, MED13, MEGF10, MEIOC, MELTF, MERTK, MET, METTL25, MGRN1, MICALL2, MICU3, MIDN, MIEN1, MIF, MISP3, MKRN3, MLF2, MLKL, MLLT10, MLNR, MN1, MOB3A, MOCS2, MPHOSPH10, MPPED2, MRAP, MRAP2, MREG, MRFAP1L1, MRPL17, MRPL20, MRPL23, MRPL28, MRPL38, MRPL51, MRPL53, MRPS16, MRPS24, MSL1, MSL3, MSRB3, MTHFD1L, MTHFR, MTHFS, MTMR3, MTMR7, MUC1, MUS81, MUTYH, MYCN, MYH11, MYLK, MYO1B, MYO5B, NAA20, NAA25, NAA60, NAB1, NAMPT, NANOS1, NAP1L4, NARS1, NAT10, NCAPD2, NCAPG, NCDN, NCF1, NCOA5, NCOR1, NCR3, NCS1, NDC1, NDUFA6, NDUFAB1, NDUFAF3, NDUFAF4, NDUFB4, NDUFB7, NDUFS3, NECTIN2, NEFL, NEIL1, NEIL2, NEK8, NEO1, NES, NETO1, NEU1, NFE2, NFE2L2, NFKB2, NFKBIL1, NFU1, NFYC, NHEJ1, NHERF1, NHSL3, NIPAL1, NIPBL, NISCH, NKD2, NLRP6, NOC4L, NOD1, NOG, NOL10, NOL11, NOP53, NPC1, NPR2, NPY1R, NQO2, NR1D1, NR5A2, NR6A1, NRAP, NRARP, NRDC, NRM, NRTN, NRXN1, NSDHL, NSFL1C, NSG1, NT5M, NTF4, NTM, NTMT1, NTN1, NTRK1, NUMBL, NUP133, NUP160, NXNL2, NYAP1, OAZ1, OBSL1, OCRL, OGFRL1, OLIG3, OR51B4, ORAI2, OSGIN1, OTULINL, OXTR, P2RX4, P3H2, P4HA2, P4HB, PACS1, PAFAH1B1, PAGR1, PAH, PAIP2B, PAK6, PAM16, PANK2, PAOX, PAPOLA, PAPOLG, PAPSS1, PAQR8, PAQR9, PARM1, PCBP3, PCDH1, PCDH10, PCGF3, PCGF5, PCIF1, PCP4, PCSK2, PCSK4, PCSK7, PCTP, PDCD2L, PDE10A, PDE2A, PDGFD, PDGFRL, PDHX, PDIA4, PDIA5, PDZD2, PDZD9, PEG3, PEX10, PFKFB3, PFKFB4, PFKM, PFN4, PHACTR3, PHC3, PHF19, PHF21A, PHGDH, PHKG1, PHLDA1, PHOX2B, PHTF2, PI4KB, PIGG, PIGL, PIGO, PIGZ, PIK3CA, PIK3R5, PILRA, PIP4K2C, PJVK, PKIA, PKIB, PKN2, PLCB1, PLCD3, PLCL2, PLD2, PLEC, PLEKHA1, PLEKHA6, PLEKHB2, PLEKHG2, PLEKHG4, PLEKHH2, PLEKHH3, PLIN3, PLK2, PLK3, PLOD2, PLP2, PLPP1, PLPP7, PLXNA2, PLXNB2, PM20D1, PMS2, PNMA8A, PNPLA2, POC1A, PODN, POLA1, POLDIP3, POLR2B, POLR2C, POM121L2, POP5, POPDC1, POU2F2, PPAN, PPFIA3, PPFIA4, PPFIBP2, PPM1J, PPOX, PPP1R12A, PPP1R14A, PPP1R14D, PPP1R15B, PPP1R16B, PPP1R2, PPP1R37, PPP1R9B, PPP3CC, PPP4R3B, PPTC7, PRICKLE1, PRIM2, PRKCA, PRKCG, PRKCI, PRKRA, PROSER2, PRR15, PRRT4, PRSS12, PRSS48, PRSS57, PSMB9, PSMD1, PSMD6, PSMG3, PTBP3, PTCHD1, PTF1A, PTHLH, PTPN14, PTPN3, PTPRF, PTPRK, PUS7, PYCARD, PYGB, PYGL, PYM1, QPCTL, QRICH2, QTRT1, R3HDML, RAB20, RAB26, RAB3A, RAB3GAP2, RAB3IP, RAB43, RABL3, RACK1, RAF1, RAI1, RANBP17, RANBP9, RAPGEF2, RAPGEF3, RAPGEFL1, RARG, RASEF, RASGRF1, RASGRP1, RASGRP2, RASIP1, RASL12, RAX, RBM12, RBM15B, RBM22, RBMS3, RBP7, RBPMS2, RCAN1, RCC2, RCSD1, RDM1, RECK, REEP3, REEP6, REL, REPIN1, RESF1, REST, REXO4, RFC4, RFX8, RGMB, RGP1, RHBG, RHOBTB1, RHOT2, RHPN1, RIC8A, RICTOR, RILPL1, RING1, RINT1, RIOX2, RIPPLY2, RIT1, RMDN1, RMND5B, RNF14, RNF141, RNF182, RNF19A, RNF214, RNF215, RNF41, RNLS, RNPEPL1, RNPS1, ROPN1, ROR2, RPL13A, RPL3, RPL36A, RPL39, RPL7L1, RPP14, RPRM, RRAGD, RRP1, RRP12, RRP1B, RSBN1L, RSL24D1, RSPH1, RTN2, RTN4R, RUNX2, RUVBL1, S100B, SAAL1, SAFB2, SALL1, SAMD11, SAMD4A, SAMD4B, SART3, SASH1, SCAF11, SCAMP2, SCARA5, SCCPDH, SCNM1, SCRT1, SCYL2, SDC2, SDHB, SEC23B, SELENOO, SEMA3B, SEMA3F, SEMA5A, SEMA6B, SENP1, SERINC2, SERPINA7, SERTAD1, SERTAD3, SESTD1, SETX, SGSM2, SH2D3A, SH3BGRL3, SH3GL1, SH3GL3, SH3GLB1, SHB, SHC1, SHKBP1, SHLD2, SIAH1, SIGIRR, SIMC1, SIX5, SKP1, SLC12A9, SLC16A11, SLC16A7, SLC1A2, SLC1A6, SLC22A11, SLC22A17, SLC22A23, SLC22A3, SLC22A5, SLC25A13, SLC25A31, SLC25A35, SLC25A38, SLC2A11, SLC2A2, SLC30A3, SLC35B2, SLC35E2B, SLC35E4, SLC35H1, SLC36A4, SLC38A2, SLC41A2, SLC43A2, SLC4A8, SLC5A2, SLC5A5, SLC60A1, SLC6A6, SLC7A7, SMARCC2, SMIM13, SMOC2, SNRNP48, SNRPD2, SNX10, SNX15, SNX19, SNX24, SNX29, SNX7, SNX8, SOCS1, SOCS2, SORBS3, SOS1, SOWAHB, SOX6, SOX7, SP3, SP5, SPAG4, SPATA18, SPATA24, SPATS2L, SPECC1, SPINT1, SPMAP2L, SPOCK1, SPOUT1, SPRED1, SPRED2, SPRY1, SPSB4, SRD5A3, SRFBP1, SRGAP1, SRPK2, SRPRA, SRPX, SRSF9, SSH2, SSNA1, ST6GALNAC6, STAG2, STAMBPL1, STAT6, STAU2, STIP1, STK24, STK39, STK40, STOX1, STOX2, STRBP, STRN, STX10, STXBP3, SUPT16H, SUSD5, SYBU, SYNGR2, SYNM, SYS1, SYT2, TAC3, TAF1C, TAFA4, TAGAP, TANC1, TAP1, TARDBP, TARP, TAX1BP3, TBC1D20, TBC1D24, TBC1D25, TBC1D30, TBX18, TBX20, TBX3, TCAF1, TCAIM, TCF19, TCHP, TDRD7, TEF, TENT5A, TERF2IP, TEX26, TEX264, TFRC, THBS1, THRB, THUMPD2, TIMM22, TIMM44, TIMP2, TIPARP, TK1, TKFC, TLCD1, TLL1, TLX1, TMA16, TMCC2, TMED9, TMEFF2, TMEM132A, TMEM134, TMEM141, TMEM165, TMEM168, TMEM170A, TMEM179B, TMEM208, TMEM239, TMEM259, TMEM270, TMEM45B, TMEM50A, TMEM51, TMEM60, TMEM65, TMEM80, TMPO, TNFAIP3, TNFRSF12A, TNFSF12, TNFSF13B, TNNC1, TNNT3, TNPO3, TNS2, TOB2, TOM1L1, TOMM20L, TOMM22, TOMM40L, TOMM5, TOX3, TP53, TPBGL, TPMT, TPPP3, TPRG1L, TRABD, TRABD2B, TRAFD1, TRAM1, TRAPPC14, TRAPPC5, TRIL, TRIM13, TRIM21, TRIM24, TRIM28, TRIM34, TRIM36, TRIM37, TRIM46, TRIM8, TRIQK, TRMT44, TRNT1, TRPA1, TRPC4, TRPC4AP, TRPC6, TRPM2, TRPV2, TSC22D3, TSEN54, TSHR, TSLIG3C, TSPAN1, TSPAN17, TSR1, TSSK3, TSSK6, TSTD1, TTC29, TTC39A, TTC39B, TTC7A, TTC9C, TTI2, TTYH1, TUBA8, TYK2, TYRO3, UACA, UBA3, UBASH3B, UBE2I, UBE2K, UBE2M, UBE2Q2, UBE2R2, UBE2V2, UBP1, UBR1, UBTD2, UCP2, UFSP1, UGCG, UNC13B, UNC5CL, UNCX, URGCP, USB1, USF1, USP27X, USP47, UTP6, VAMP5, VANGL1, VAV3, VCAN, VGLL2, VHL, VIL1, VIPAS39, VIPR1, VMA22, VPS37A, VPS37D, VPS4A, VPS54, VPS9D1, WDFY2, WDR1, WDR26, WDR81, WDR82, WFDC10A, WHRN, WNK2, WNT11, WRAP53, WWOX, XPNPEP1, XRN1, XXYLT1, YARS1, YARS2, YJU2, YTHDC2, YWHAQ, ZBED2, ZBP1, ZBTB11, ZBTB18, ZBTB39, ZC3H10, ZC3H15, ZCCHC2, ZDHHC1, ZDHHC14, ZDHHC18, ZDHHC2, ZFAND1, ZFX, ZKSCAN4, ZNF182, ZNF212, ZNF217, ZNF23, ZNF276, ZNF304, ZNF318, ZNF335, ZNF341, ZNF367, ZNF397, ZNF444, ZNF582, ZNF592, ZNF593, ZNF667, ZNF687, ZNF706, ZNF879, ZNHIT2, ZNRF2, ZPR1, ZSWIM3, ZZZ3

Column: 41467_2020_18508_MOESM11_ESM.xlsx-GV_CTCF-Unnamed_2
Caption: they translocate into the nucleus at the early 1-cell stage in mice39 and the 4-to-**8**  Supplementary Data 8
Genes (1509): ABCB7, ABCB8, ABCC1, ABCC5, ABCF1, ABHD14B, ABHD16A, ABL1, ABLIM3, ABO, ABR, ACBD4, ACBD5, ACBD6, ACOT12, ACOT8, ACOX2, ACOX3, ACP2, ACSF2, ACSS1, ACSS2, ACSS3, ACVR1B, ACVR1C, ADAD2, ADAMTS17, ADAMTS20, ADAMTSL3, ADCY8, ADGRB2, ADRA1B, ADRA2A, ADSS1, ADSS2, AFG3L2, AFMID, AGAP1, AGAP2, AGFG1, AGO1, AGRN, AHSA1, AIDA, AIMP2, AIRE, AKAP11, AKAP12, AKAP13, AKIRIN1, AKTIP, ALAD, ALG5, ALOX12B, ALPL, AMDHD1, AMMECR1, ANKRD13B, ANKRD31, ANKRD37, ANKRD50, ANKRD52, ANO5, ANTXR1, AP2M1, AP4B1, AP4M1, AP5B1, AP5Z1, APBB2, APC2, APIP, APLP2, APOB, APOO, AQP11, ARAP1, ARF6, ARHGAP21, ARHGAP29, ARHGEF16, ARHGEF25, ARHGEF3, ARHGEF40, ARHGEF9, ARID1B, ARL2, ARL8A, ARMC5, ARMC7, ARMCX3, ARMH4, ARRDC1, ARSD, ASAP2, ASCL1, ASF1B, ATG13, ATOSB, ATP1A1, ATP5F1D, ATP8B3, ATXN7L3, AURKAIP1, B3GALT4, B3GAT2, B3GLCT, B3GNT2, B4GALNT1, B4GALNT4, B4GALT1, B4GALT2, B4GALT7, BAHD1, BAK1, BAMBI, BANP, BASP1, BATF, BAZ1A, BCAR1, BCAS1, BCAS2, BCAT2, BCL2L1, BCL2L11, BCL6, BCL6B, BCL7A, BCL7C, BCL9L, BEND7, BEST1, BET1L, BHLHE22, BHLHE23, BICC1, BICDL2, BIRC6, BMP1, BMPER, BNIP1, BOLA3, BRI3, BROX, BSND, BTBD3, BTRC, BUD23, BZW1, C11orf86, C14orf132, C19orf12, C1QBP, C1QC, C1QL3, C1QL4, C1QTNF1, C1orf105, C1orf198, C1orf52, C20orf141, C2CD5, C2orf72, C6orf120, C8orf82, C9orf50, CA11, CA13, CA2, CABLES2, CACNA1C, CACNB3, CADM1, CALM2, CAPN1, CAPN2, CAPN5, CARMIL1, CASKIN2, CAST, CASZ1, CATSPERD, CATSPERQ, CAV1, CAV2, CBL, CBLB, CBR1, CBX4, CBX8, CCDC126, CCDC142, CCDC166, CCDC174, CCDC183, CCDC42, CCDC43, CCDC59, CCDC78, CCDC85A, CCHCR1, CCIN, CCKAR, CCL16, CCNB1, CCNE2, CCSAP, CD164, CD164L2, CD1D, CD300LG, CD34, CD46, CD99, CDC37, CDC42, CDC42BPB, CDC42BPG, CDC50A, CDC73, CDCA7L, CDH15, CDH20, CDH6, CDHR4, CDK15, CDKN2AIP, CDNF, CDS1, CEACAM4, CENATAC, CENPN, CETN2, CFAP100, CFAP144, CFAP73, CFL1, CHD1L, CHMP4B, CHODL, CHORDC1, CHRNA7, CHST7, CHST9, CIB2, CIB3, CIMAP1B, CIMIP2B, CISH, CKS1B, CLCN6, CLDN4, CLDN6, CLEC19A, CLINT1, CLIP1, CLIP4, CLN8, CLTB, CLYBL, CMC2, CMTM4, CNKSR1, CNOT6L, CNOT7, CNTFR, COA7, COG7, COL15A1, COL1A2, COL4A3, COMMD1, COMTD1, COPS8, COQ10B, CORO2A, CORO2B, COX14, COX15, COXFA4L3, CPAMD8, CPEB1, CPEB2, CPNE1, CPSF1, CPXM2, CRHR2, CRYBB2, CRYBG3, CSE1L, CSF2RA, CSK, CST3, CST9L, CSTB, CTBP2, CTCFL, CTDSPL2, CTF1, CTNNBIP1, CWC15, CXCL12, CXorf58, CYBC1, CYFIP2, CYP1B1, CYP20A1, CYP7B1, DAAM2, DACT3, DALRD3, DCAF1, DCAF10, DCAF12L2, DCAF13, DCTD, DCUN1D1, DCXR, DDX23, DDX49, DDX51, DDX59, DEAF1, DEF8, DEFB1, DEFB136, DEGS2, DENND5A, DGKA, DGKI, DHRS3, DHRS7B, DHX30, DHX32, DIABLO, DIP2B, DIP2C, DISP3, DLL4, DMKN, DMXL2, DNAAF2, DNAH2, DNAJA4, DNAJB14, DNAJB2, DNAJC11, DNAJC14, DNAJC22, DNAJC30, DNASE2, DND1, DNM2, DNM3, DNMT3B, DNPEP, DNPH1, DNTTIP2, DOC2A, DOCK5, DOCK8, DPH1, DPP9, DPY19L1, DPYSL5, DRC11L, DRGX, DSCC1, DSEL, DSP, DTWD1, DUSP28, DVL2, DYRK3, ECHDC2, EDIL3, EDNRA, EEF1A2, EEPD1, EFHB, EHBP1L1, EIF1B, EIF2AK2, EIF2S2, EIF3G, EIF4E, ELAVL3, ELF4, ELF5, ELL3, ELOVL2, ELOVL5, EMC6, ENOX2, ENTPD6, EP300, EPC1, EPCAM, EPHA1, EPHA10, EPHA5, EPHB6, EPN2, EPRS1, ERC1, ERC2, ERLEC1, ERP44, ERRFI1, ESX1, ESYT2, EXD3, EXOSC8, EYA3, F2R, FAF2, FAM107A, FAM120B, FAM124A, FAM133B, FAM135B, FAM171A2, FAM199X, FAM219B, FAM228B, FAM229A, FAM241B, FAM3C, FAM43A, FANK1, FARP2, FARSA, FAT4, FAXC, FBXL19, FBXL5, FBXO11, FBXO25, FBXO27, FBXO30, FBXO33, FBXO34, FBXO4, FBXO41, FBXO7, FDFT1, FERD3L, FERMT3, FGD5, FGFR3, FGFR4, FHIP1A, FIBIN, FIG4, FIGLA, FIS1, FITM2, FKBP2, FKBP6, FLNB, FLOT1, FLOT2, FLT3LG, FNDC4, FOSL2, FOXA2, FOXA3, FOXE3, FOXRED1, FOXS1, FRMD5, FRMPD4, FSTL4, FUT4, FXR2, FYB2, FZD5, G3BP1, GAB1, GABARAP, GADD45B, GALNT14, GAMT, GAR1, GATA6, GATD1, GBA2, GBE1, GBP6, GBX2, GCG, GCNT2, GGNBP2, GGT7, GHR, GIT1, GLRX, GLTP, GLTPD2, GLUD1, GLUD2, GOLGA5, GOSR1, GPATCH1, GPD1L, GPR157, GPR3, GPR45, GRAMD1B, GRAMD1C, GRHL1, GRID2IP, GRIN3A, GRK5, GRN, GRPR, GSAP, GSDMD, GSE1, GSTM2, GSTM5, GTF2E1, GTF2I, GTF2IRD1, GYG2, H2BK1, H3-3A, HAGHL, HARBI1, HCAR1, HDAC11, HDHD5, HEMK2, HERPUD2, HES1, HES2, HES3, HGH1, HHIP, HIC1, HIGD1C, HINT3, HJURP, HLA-DOA, HMCN1, HMCN2, HMGN4, HNRNPH1, HNRNPLL, HNRNPUL2, HOOK2, HOXC10, HOXC4, HPCA, HPCAL1, HPS3, HS3ST1, HS3ST2, HS3ST3A1, HSD3B7, HSF2BP, HSP90AB1, HSPA1A, HSPA1B, HSPA1L, HSPB9, HUNK, HYAL2, HYI, ID1, ID3, IDE, IDH2, IER2, IER3, IFFO2, IFIH1, IFNGR1, IFT38, IFT43, IFT52, IFT74, IGBP1, IGBP1C, IGFBP4, IGSF9, IHH, IKBIP, IL13, IL17REL, IL19, ILRUN, IMP4, INA, ING4, INHA, INHBB, INKA1, INPP5E, INSRR, INTS1, INVS, IPPK, IRF1, IRF5, ISCU, ITFG2, ITGA9, ITGAV, ITPRID2, IZUMO4, JPH1, JUNB, JUND, KARS1, KASH5, KAT2A, KAT6B, KATNBL1, KBTBD4, KCNAB3, KCNH4, KCNH5, KCNH8, KCNIP1, KCNIP3, KCNJ11, KCNJ3, KCNK12, KCNK15, KCNK9, KCNMB3, KCTD5, KDM1B, KDM6A, KDM7A, KHDRBS1, KHSRP, KIAA1549, KIAA1671, KIF18B, KIF22, KIF26A, KIF2B, KL, KLC3, KLHDC7B, KLHL12, KLHL13, KLHL2, KLHL29, KLHL30, KLHL42, KMT5A, KMT5C, KNL1, KPNA3, KPNA7, KRIT1, KRT80, KRTCAP2, LAD1, LARS2, LAT2, LATS1, LCA5L, LCN1, LIG3, LIMS2, LINGO1, LIPA, LIPJ, LMAN1, LMNB1, LOC102724159, LOC114841035, LOC128125816, LOC730098, LONP1, LONRF3, LOXL4, LPCAT1, LPCAT4, LPGAT1, LPIN2, LPIN3, LRIG2, LRP4, LRRC24, LRRC45, LRRC46, LRRC71, LRRC8D, LRRFIP2, LRWD1, LSP1, LTBP1, LTBP2, LTBP4, LY6G6D, LYPD1, LYSMD1, LZTS2, MAB21L1, MACIR, MAD2L2, MADCAM1, MAEA, MAG, MAGEB2, MAP3K21, MAP4K5, MAP9, MAPK12, MAPKAPK3, MARCHF6, MARCKSL1, MARK3, MARVELD1, MAT2B, MATCAP1, MAZ, MC5R, MCEE, MCFD2, MCM7, MCPH1, MCUR1, MED13, MEGF10, MEIOC, MELTF, MERTK, MET, METTL25, MGRN1, MICALL2, MICU3, MIDN, MIEN1, MIF, MISP3, MKRN3, MLF2, MLKL, MLLT10, MLNR, MN1, MOB3A, MOCS2, MOGAT2, MPHOSPH10, MPPED2, MRAP, MRAP2, MREG, MRFAP1, MRFAP1L1, MRFAP1L2, MRPL17, MRPL20, MRPL23, MRPL28, MRPL38, MRPL51, MRPL53, MRPS16, MRPS24, MSL1, MSL3, MSRB3, MTHFD1L, MTHFR, MTHFS, MTMR3, MTMR7, MUC1, MUS81, MUTYH, MYCN, MYH11, MYLK, MYO1B, MYO5B, NAA20, NAA25, NAA60, NAB1, NAMPT, NANOS1, NAP1L4, NARS1, NAT10, NCAPD2, NCAPG, NCDN, NCF1, NCOA5, NCOR1, NCR3, NCS1, NDC1, NDUFA6, NDUFAB1, NDUFAF3, NDUFAF4, NDUFB4, NDUFB7, NDUFS3, NECAB2, NECTIN2, NEFL, NEIL1, NEIL2, NEK8, NEO1, NES, NETO1, NEU1, NFE2, NFE2L2, NFKB2, NFKBIL1, NFU1, NFYC, NHEJ1, NHERF1, NHSL3, NICOL1, NIPAL1, NIPBL, NISCH, NKD2, NLRP6, NOA1, NOC4L, NOD1, NOG, NOL10, NOL11, NOMO1, NOMO3, NOP53, NPC1, NPR2, NPY1R, NQO2, NR1D1, NR5A2, NR6A1, NRAP, NRARP, NRDC, NRM, NRTN, NSDHL, NSFL1C, NSG1, NT5M, NTF4, NTM, NTMT1, NTN1, NTRK1, NUMBL, NUP133, NUP160, NXNL2, NYAP1, OAZ1, OBSL1, OCRL, OGFRL1, OLIG3, OR1S1, OR1S2, OR51B4, OR6B2, OR6B3, ORAI2, OTUD6A, OTULINL, OXTR, P2RX4, P3H2, P4HA2, P4HB, PACS1, PAFAH1B1, PAGR1, PAH, PAIP2B, PAM16, PANK2, PAOX, PAPOLA, PAPOLG, PAPSS1, PAQR8, PAQR9, PARM1, PCBP3, PCDH1, PCDH10, PCGF3, PCGF5, PCIF1, PCP4, PCSK2, PCSK4, PCSK7, PCTP, PDCD2L, PDE10A, PDE2A, PDGFD, PDGFRL, PDHX, PDIA4, PDIA5, PDZD2, PDZD7, PDZD9, PEG3, PER3, PEX10, PFKFB3, PFKFB4, PFKM, PFN4, PHACTR3, PHC3, PHF19, PHF21A, PHGDH, PHKG1, PHLDA1, PHOX2B, PHTF2, PI4KB, PIGG, PIGL, PIGO, PIK3CA, PIK3R5, PIP4K2C, PJVK, PKIA, PKIB, PKN2, PLCB1, PLCD3, PLCL2, PLD2, PLEC, PLEKHA1, PLEKHA6, PLEKHB2, PLEKHG2, PLEKHG4, PLEKHH2, PLEKHH3, PLIN3, PLK2, PLK3, PLOD2, PLPP1, PLPP7, PLXNA2, PLXNB2, PM20D1, PMS2, PNMA8A, PNPLA2, POC1A, PODN, POLA1, POLDIP3, POLR2B, POLR2C, POM121L2, POP5, POPDC1, POU2F2, PPAN, PPAN-P2RY11, PPFIA3, PPFIA4, PPFIBP2, PPM1J, PPOX, PPP1R12A, PPP1R14A, PPP1R14D, PPP1R15B, PPP1R16B, PPP1R2, PPP1R2B, PPP1R37, PPP1R9B, PPP3CC, PPP4R3B, PPTC7, PRDM7, PRICKLE1, PRIM2, PRKCA, PRKCG, PRKCI, PRKRA, PROSER2, PRR15, PRRT4, PRSS12, PRSS41, PRSS48, PRSS57, PSMB9, PSMD1, PSMD6, PSMG3, PTBP3, PTCHD1, PTF1A, PTHLH, PTPN14, PTPN3, PTPRF, PTPRK, PUS7, PWP2, PXMP4, PYCARD, PYGB, PYGL, PYM1, QPCTL, QRICH2, QTRT1, R3HDML, RAB20, RAB26, RAB3A, RAB3GAP2, RAB3IP, RAB43, RABL3, RACK1, RAET1G, RAET1L, RAF1, RAI1, RANBP17, RANBP9, RAPGEF2, RAPGEF3, RAPGEFL1, RARG, RASEF, RASGRF1, RASGRP1, RASGRP2, RASIP1, RASL12, RAX, RBM12, RBM15B, RBM22, RBMS3, RBP7, RBPMS2, RCAN1, RCC2, RCSD1, RDM1, RECK, REEP3, REEP6, REL, REPIN1, RESF1, REST, REXO4, RFC4, RFX8, RGMB, RGP1, RHBG, RHOBTB1, RHOT2, RHPN1, RIC8A, RICTOR, RILPL1, RING1, RINT1, RIOX2, RIPPLY2, RIT1, RMDN1, RMND5B, RNASE4, RNF14, RNF141, RNF182, RNF19A, RNF213, RNF214, RNF215, RNF41, RNLS, RNPEPL1, RNPS1, ROPN1, ROPN1B, ROR2, RPL3, RPL7L1, RPP14, RPRM, RRAGD, RRP1, RRP12, RRP1B, RSBN1L, RSL24D1, RSPH1, RTN2, RTN4R, RUNX2, RUVBL1, S100B, SAAL1, SAFB, SAFB2, SALL1, SAMD11, SAMD4A, SAMD4B, SART3, SASH1, SAXO3, SCAF11, SCAMP2, SCARA5, SCCPDH, SCRT1, SCYL2, SDC2, SDHB, SEC23B, SELENOO, SEMA3B, SEMA3F, SEMA5A, SENP1, SERINC2, SERPINA7, SERTAD1, SERTAD3, SESTD1, SETX, SFT2D1, SFTPD, SGSM2, SH2D3A, SH3BGRL3, SH3GL1, SH3GL3, SH3GLB1, SHB, SHC1, SHKBP1, SHLD2, SIAH1, SIGIRR, SIMC1, SIX5, SKP1, SLC12A9, SLC16A11, SLC16A7, SLC1A2, SLC1A6, SLC22A11, SLC22A17, SLC22A23, SLC22A3, SLC25A13, SLC25A31, SLC25A35, SLC25A38, SLC2A11, SLC2A2, SLC30A3, SLC35B2, SLC35E2B, SLC35E4, SLC35H1, SLC36A4, SLC38A2, SLC41A2, SLC43A2, SLC4A8, SLC5A2, SLC5A5, SLC60A1, SLC6A6, SLC7A7, SMARCC2, SMIM13, SMOC2, SNRNP48, SNX10, SNX15, SNX19, SNX24, SNX29, SNX7, SNX8, SOCS1, SOCS2, SORBS3, SOS1, SOWAHB, SOX6, SOX7, SP3, SP5, SPAG4, SPATA18, SPATA24, SPATS2L, SPECC1, SPINT1, SPMAP2L, SPOCK1, SPOUT1, SPRED1, SPRED2, SPRY1, SPSB4, SRD5A3, SRFBP1, SRGAP1, SRPK2, SRPRA, SRPX, SRSF9, SSH2, SSNA1, ST20-MTHFS, STAG2, STAMBPL1, STAT6, STAU2, STIP1, STK39, STK40, STOX1, STOX2, STRBP, STRN, STX10, STXBP3, SULT1C4, SUPT16H, SUSD5, SYBU, SYNGR2, SYNM, SYS1, SYT2, TAC3, TAF1C, TAFA4, TAGAP, TANC1, TAP1, TARDBP, TATDN2, TAX1BP3, TBC1D20, TBC1D25, TBC1D30, TBX18, TBX20, TBX3, TCAF1, TCAIM, TCEAL2, TCEAL4, TCF19, TCL1B, TDRD7, TEF, TENT5A, TERF2IP, TEX19, TEX26, TEX264, TFRC, THBS1, THRB, THUMPD2, TIMM22, TIMM44, TIMP2, TIPARP, TK1, TKFC, TLCD1, TLL1, TLX1, TMA16, TMCC2, TMED9, TMEFF2, TMEM132A, TMEM134, TMEM141, TMEM165, TMEM168, TMEM179B, TMEM208, TMEM239, TMEM259, TMEM270, TMEM45B, TMEM50A, TMEM51, TMEM60, TMEM65, TMEM80, TMPO, TNFAIP3, TNFRSF12A, TNFSF12, TNFSF13B, TNNC1, TNNT3, TNPO3, TNS2, TOB2, TOM1L1, TOMM20L, TOMM22, TOMM40L, TOX3, TP53, TPBGL, TPMT, TPPP3, TPRG1L, TRABD, TRABD2B, TRAFD1, TRAM1, TRAPPC14, TRAPPC5, TRIL, TRIM13, TRIM21, TRIM24, TRIM28, TRIM34, TRIM36, TRIM37, TRIM46, TRIM6-TRIM34, TRIM8, TRIQK, TRMT44, TRNT1, TRPA1, TRPC4, TRPC4AP, TRPC6, TRPM2, TRPV2, TSC22D3, TSEN54, TSHR, TSLIG3C, TSPAN1, TSPAN17, TSPOAP1, TSR1, TSSK3, TSSK6, TSTD1, TTC29, TTC39A, TTC39B, TTC7A, TTC9C, TTI2, TTYH1, TUBA8, TYK2, TYMS, TYRO3, UACA, UBA3, UBASH3B, UBE2K, UBE2M, UBE2Q2, UBE2R2, UBE2V2, UBP1, UBR1, UBTD2, UCP2, UFSP1, UGCG, ULBP1, ULBP2, ULBP3, UNC13B, UNC5CL, UNCX, UQCC4, URGCP, USB1, USF1, USP27X, USP47, UTP6, VAMP5, VANGL1, VAV3, VCAN, VGLL2, VHL, VHLL, VIL1, VIPAS39, VIPR1, VMA22, VPS37A, VPS37D, VPS4A, VPS54, VPS9D1, WDFY2, WDR1, WDR26, WDR81, WDR82, WFDC10A, WFDC10B, WHRN, WNK2, WNT11, WRAP53, WWOX, XPNPEP1, XRN1, XXYLT1, YARS1, YARS2, YJEFN3, YJU2, YTHDC2, YWHAQ, ZBED2, ZBP1, ZBTB11, ZBTB18, ZBTB39, ZC3H10, ZC3H15, ZCCHC2, ZDHHC1, ZDHHC14, ZDHHC18, ZDHHC2, ZFAND1, ZFP92, ZFX, ZFY, ZKSCAN4, ZNF17, ZNF182, ZNF212, ZNF217, ZNF23, ZNF276, ZNF304, ZNF318, ZNF335, ZNF341, ZNF367, ZNF444, ZNF582, ZNF592, ZNF593, ZNF667, ZNF672, ZNF687, ZNF706, ZNF879, ZNHIT2, ZNRF2, ZPR1, ZSWIM3, ZZZ3
